Paper: PMC5156925
Source: Rummagene, which extracts columns of genes from supplementary tables. Genes are given as human symbols even where the study used another organism, and not in the table's order.

Column: srep39100.nxml--Gene
Caption: Sanger sequencing of 21 new protein recoding C>U RNA editing sites in 20 genes (**Table 2**)  Sanger validation of selected C>U recoding RNA editing sites identified in 293T/A3G cellsACIN1CDC6CHMP4BCLASP1GOLGA5#1GOLGA5#2ITFG1KIAA1715MAPK1MED1NFAT5NFRKBNMT1NVLPRPSAP2RBM14RFX7SCDSGPL1SUCLA2TM7SF3
Genes (19): ACIN1, RFX7, TM7SF3, RBM14, SGPL1, NVL, CLASP1, SUCLA2, NMT1, LNPK, CHMP4B, CDC6, SCD, MED1, ITFG1, NFAT5, NFRKB, MAPK1, PRPSAP2

Column: srep39100-s4.xls-Data-The_double-domain_cytidine_deaminase_APOBEC3G_is_a_cellular_site-specific_RNA_editing_enzyme
Caption: Supplementary Dataset 7
Genes (92): PCDH18, RDH16, GSTZ1, CTSG, IFIT3, ARSJ, HSD11B2, APOBEC3G, SLC18A1, CCL11, RHBDL1, KRT222, GCNT2, PWWP3B, PYGM, GLRA3, NANOS1, BEST3, HSPA6, PNPLA7, EPS8L2, H1-3, FOS, ZNF544, TLR6, H3C6, GPR85, ZC2HC1C, KCNIP3, APOBEC3B, FILIP1, APOBEC2, CALCRL, RASAL1, MAP2, RASSF9, ALPK3, TACSTD2, APOBEC3A, DNAJB1, RAB37, GH1, HSPB8, APOBEC3F, SAMD9, C2, SORCS2, SERPINI2, PLPPR4, TNFRSF13C, GRIN2C, MSX2, IL10RA, TNXB, PLK5, FILIP1L, LAMC2, INHBE, SLC22A5, LRRTM2, SACK1B, TNFRSF10D, AKAP5, PCYT1B, RASSF6, ZNF365, GEM, PRICKLE2, ZNF157, FOSB, TMC8, BEST1, TM6SF2, GH2, EGF, NR1I3, ABCD2, AICDA, STX1B, PIERCE2, EGR1, FBXO28, NDST4, KCNMA1, FLRT3, ANKRD1, SGK2, TXNIP, PIGZ, BEX1, TXLNB, MAP1A

Column: srep39100-s4.xls-Data-Unnamed_1
Caption: Supplementary Dataset 7
Genes (89): MAP2, ZNF365, KRT222, PYGM, MAP1A, KCNMA1, FOS, APOBEC3F, KCNIP3, FILIP1, NANOS1, ANKRD1, RHBDL1, RASAL1, APOBEC3G, RDH16, HSD11B2, PRICKLE2, TMC8, GPR85, EGF, GSTZ1, ZNF157, FILIP1L, APOBEC3B, RAB37, HSPA6, TNFRSF13C, EGR1, SERPINI2, GH1, FBXO28, PWWP3B, SLC22A5, TNFRSF10D, CCL11, H1-3, TACSTD2, BEX1, SAMD9, NR1I3, GCNT2, GRIN2C, RASSF9, CTSG, H3C6, ARSJ, HSPB8, PIGZ, TXLNB, ABCD2, STX1B, AKAP5, TLR6, PNPLA7, PCYT1B, GEM, TXNIP, MSX2, INHBE, SORCS2, IL10RA, PIERCE2, SLC18A1, DNAJB1, NDST4, ZNF544, ZC2HC1C, APOBEC2, C2, SACK1B, CALCRL, RASSF6, FLRT3, LAMC2, PLK5, BEST3, AICDA, GLRA3, SGK2, LRRTM2, ALPK3, BEST1, EPS8L2, TNXB, APOBEC3A, TM6SF2, IFIT3, PCDH18

Column: srep39100-s4.xls-Data-Unnamed_3
Caption: Supplementary Dataset 7
Genes (93): C2, H1-3, KCNMA1, PLK5, PNPLA7, PYGM, ALPK3, TNFRSF13C, RASSF9, FLRT3, TACSTD2, TNXB, SORCS2, GLRA3, SLC18A1, IFIT3, APOBEC3B, FOS, APOBEC3G, AKAP5, GH1, PIGZ, KRT222, RASSF6, ARSJ, ZNF544, HSPA6, FILIP1, APOBEC3A, RHBDL1, CCL11, LAMC2, GSTZ1, ABCD2, H3C6, NANOS1, HSPB8, PCDH18, PRICKLE2, SGK2, APOBEC2, LRRTM2, ZNF157, NDST4, TLR6, GEM, GH2, IL10RA, SACK1B, MSX2, CTSG, HSD11B2, ZNF365, SAMD9, TMC8, BEX1, FOSB, GPR85, STX1B, SLC22A5, TXLNB, EGF, PCYT1B, PLPPR4, GRIN2C, MAP1A, RAB37, ANKRD1, KCNIP3, APOBEC3F, BEST3, AICDA, DNAJB1, SERPINI2, NR1I3, EPS8L2, RDH16, CALCRL, TM6SF2, RASAL1, INHBE, TXNIP, GCNT2, PIERCE2, FBXO28, EGR1, MAP2, TNFRSF10D, BEST1, CFB, ZC2HC1C, PWWP3B, FILIP1L

Column: srep39100-s3.xls-Sheet1-Unnamed_9
Caption: Supplementary Dataset 6
Genes (84): CABIN1, FLNA, ATP6V0D1, CISD1, BLM, MID2, SIN3A, NCR3LG1, EPB41L2, LUC7L, IGF2BP1, SRRM2, TLE3, STRADA, MKRN1, MESD, PRRC2B, VCL, RNPS1, RAC1, UBR7, SHISA5, CHAF1A, MAPK7, ZNF106, AMFR, NFAT5, UTP14C, PAQR8, ZXDC, ASB8, NPM1, BLVRB, SOCS7, ADO, RC3H1, DUS1L, TTC28, TSC1, HCFC1, UTP14A, TMED8, SMAD4, TTF2, HIPK2, FANCG, SMG6, ACIN1, RASAL2, BAG4, GATAD2A, MRPL17, GAPVD1, TSPAN6, PIGG, GSS, ZMYM4, EPRS1, ANK3, PTDSS1, CDC25A, MAU2, SAMD4B, ZNF317, ZC3H11A, ITFG1, KMT2A, NVL, YBX3, DDOST, PPP1R8, MRM2, EXOC7, APC, NFIA, HIC2, RC3H2, VARS1, MEF2A, FAM89B, NSUN5, TOPORS, LRRC8A, POLR3A

Column: srep39100-s2.xls-Data-Unnamed_9
Caption: Supplementary Dataset 4
Genes (621): COQ5, MAK16, AHCYL1, GATAD2A, CHAF1A, KIF3A, SOX12, CCNI, RTL8B, RNF113A, IRF2BP2, PANK4, COMT, HIF1A, WDR48, UTP14A, NPM1, ZNF511, ZDHHC3, GAPVD1, SBF1, RC3H1, LUC7L, GNPDA1, NAGA, CAMSAP1, PDLIM3, STX10, METTL5, BLM, PSMD7, NGLY1, SORT1, MBNL1, CD99L2, NISCH, TMEM115, RASAL2, PLEKHM2, TES, GSE1, C2CD5, UTP14C, CDK5RAP2, LPGAT1, SLX4IP, TET2, CIP2A, ANP32B, NSUN5, LIN28B, SLC7A5, HIF1AN, TSHZ1, MKRN1, PEX26, PGRMC1, IRGQ, HIPK2, MTFR1L, MEPCE, CYB5D1, KHDRBS1, ARID1B, SLC37A4, KPNB1, CRYBG3, MLLT10, ZC3H11A, UACA, PRR14L, NFIA, TMEM109, CNOT6L, STAU2, SCD, RBAK, MAPK1, TTL, TMED8, GLYR1, USP19, RAB8A, GSS, SIN3A, LRRC8B, HIP1, WTAP, SMC5, MED12L, NUP205, CCSAP, ATP6V1D, SSR3, ATRN, TRIM24, CRK, EXTL3, PLEC, PLRG1, PHGDH, FRS2, SPATA7, CABIN1, RNF217, RAB22A, TROAP, TBC1D23, TICRR, CLDN12, MLEC, GOT2, DDX6, P4HA2, CHD8, MED24, OCRL, CBX6, BRIP1, GON4L, RNF187, MTARC1, SSU72, AIG1, ARHGEF12, DDOST, KIDINS220, SLC26A2, ITGB1, HDGFL2, CAPRIN1, PPIP5K2, GJA1, TOPORS, HIC2, NUP214, LATS1, VCL, ITFG1, FOXK2, E4F1, MRM2, UBE2I, GRN, C12orf43, ARID3B, ATF7IP, PIGG, TTF2, KPNA6, PHYKPL, AP3M2, SMARCA4, MRPL17, PARP1, AURKA, ABI2, SNX9, UVRAG, SET, RBM26, TLE3, ZNF740, RFX7, WDR11, RNPS1, PAFAH1B2, SOCS7, ARPC3, RNF19B, IPO5, POMT1, MID2, POLR2M, CDC7, STK10, NFAT5, CREB3L2, DPP8, MAPK9, RPL15, MEF2A, MARCHF5, TTLL12, CTSD, USP53, CLASP1, EXOC7, MYH9, LSM11, AKIRIN1, STAM, SP1, KHSRP, TXNRD1, EFHD1, CNOT9, FOXC1, STIMATE, PIGK, TMPO, HSPA5, BCL9, STRADA, CLPX, PLXNB2, UBE2H, SEC23IP, BAG4, PPP1R11, MAP3K3, EP300, TMEM131L, CDK1, RPN2, GNAQ, ARL14EPL, TCF20, NFRKB, SLC25A5, NBR1, NMT1, PDCD6IP, RNF11, GNG12, SFXN1, MAPK7, TSC1, SHISA5, INTS10, ZC3H7B, HSD17B10, TMEM192, RAPGEF6, NUP62, ZCCHC8, CNKSR3, KIAA0408, AGGF1, XPO7, PCNX1, SELENON, CHD9, NSD2, UBR7, TIMM17A, LIMK1, CCNF, SNAPIN, LONP2, CCDC117, UBN2, TSPAN6, AGO2, NBEAL1, GSK3B, CHAMP1, PARG, MAP2K7, ASAH1, ZMYND8, REV3L, TMEM129, MYH10, ACIN1, CHERP, TRIM37, POLR3A, PSME1, HMGCR, CDC6, SMAD5, MPG, NFATC2IP, CARM1, TBC1D22B, GOSR1, SMIM15, RRP1B, TMED2, RIF1, FAM168A, SLC7A6, ATP2A2, VARS1, POLE3, ASH1L, DUS1L, ZEB2, STIL, GCN1, METRN, SHPRH, CDCA3, BAP1, MED28, CKAP2L, CREBZF, GOLGA5, MXD1, TMED5, MYO10, RBMXL1, PRKAA2, AP5M1, AIRIM, RWDD2A, FANCG, DIP2A, NDC1, IPO9, ADAR, TMF1, TMEM234, COG7, UNC5B, ANKFY1, PPP6R2, UCKL1, GPX4, RPRD1A, LRRC8A, NUP98, ADO, PRDM4, SNX5, HOXD10, SH3BGRL3, LCMT1, GOLGA3, ZC3H6, CISD1, TTC3, TUFM, EMSY, PHF2, CHD7, NEIL3, EPB41L2, MAU2, ZMYM2, RAC1, CHMP4B, GRK3, TOPBP1, NHLRC2, IPO4, MRRF, PRPSAP2, SPEN, LNPK, PGAP2, BCOR, CANT1, TRIO, PAXIP1, ATP13A3, SHOC2, CSNK2A1, SFT2D3, PLCG1, FOXO4, RBL2, NAB1, FAM89B, GDAP2, BLVRB, PTDSS1, PRRC2A, FBXL19, WDR44, TSEN15, ASCC3, CTSV, SLC44A2, FLOT1, MID1IP1, PGM3, POLR3D, TUBB6, TOP3A, FAM91A1, ZMYM4, TLE4, CDKN1A, TIMM23, MPDZ, CCDC25, DIP2B, CCHCR1, WDR1, CPSF4, DNM1L, SNTB2, ITSN1, TNPO1, KMT2C, SRRM2, KDELR2, TAF5L, PRRC2B, TLE1, ABCB7, DUSP3, RPN1, F2RL1, ZNF777, BAZ1B, CCT5, STK40, PTER, ZXDC, CDC25A, VPS33B, ASB8, SKP1, YBX3, KIAA1549, BRWD3, PSMA2, POGLUT3, EPRS1, MORN4, MORC2, RDX, MRPS30, RBM14, ILKAP, APC, SPRING1, TSC22D1, PSMD4, PODXL2, CSDE1, STARD10, BDP1, AK4, AP3M1, RSU1, PIN4, MDM2, CERS2, ZNF317, SLC6A15, MED15, LSM14B, SLC3A2, YEATS2, FLNA, HAPSTR1, JMJD1C, SFPQ, KMT2A, SPECC1L, LAMTOR3, PRR3, MIS18BP1, PTTG1IP, IGBP1, PANK2, MKRN2, CMTM7, TP53BP2, CHM, PPM1A, PITPNA, SEPTIN8, MECP2, PPFIA1, NOTCH2, ZNF384, FNBP1L, CBX2, SDAD1, AMFR, DESI2, URB2, TIAM1, SBF2, DDX21, PSIP1, CASP7, PHACTR2, POLD1, SKP2, LBR, SF1, GATB, SQSTM1, MKI67, VKORC1L1, PHF6, KMT2D, EML1, SH3PXD2A, SETD2, PNRC1, DHX9, WDFY3, GOT1, CERK, PAWR, MRPS27, HYOU1, MTAP, JADE1, VPS37A, SUCLA2, ARID1A, CNOT4, ZDHHC7, ARID4A, KCTD20, MKKS, VWA8, NVL, WBP11, NUP54, MED1, ZW10, EAPP, ANK3, ZNF142, HUWE1, POMK, RHNO1, TM7SF3, NCR3LG1, ZNF106, UBE2O, ARHGAP35, SMAD4, GTF3C2, BSDC1, ANKRD11, HCFC1, SCAF4, TTC28, EMD, VAMP7, IGF2BP1, SLC39A9, MESD, CTCF, SF3A1, AKAP13, IFNAR1, TXNRD2, RBMS1, USP34, FAT1, CREBBP, AURKAIP1, PAQR8, SLC38A2, PPP1R8, MIA3, ADD3, EPB41, PSME4, NSD1, PSMC3, UBE2L3, NEFL, CADM1, EIF3I, SEC16A, UBE2N, TGFBR3, CLCC1, DARS2, BICD2, KLHDC10, HARS1, CHML, BCS1L, ARL8A, FYN, PPP1R10, RAP2B, ATP6V1A, GLG1, PAPOLG, GPI, HOOK3, NAPA, ISCU, SAMD4B, KATNB1, TSLIG3A, KCTD18, SMG6, RC3H2, SLK, AGPAT3, TCEANC2, VAPB, DCAF11, RBM33, SGPL1, AP2M1, BTAF1, INCENP, TRIM25, DIABLO, KCTD2, ATP6V0D1, CKB, XPO4, TAB1, KLF5, CWC27, MLLT11, NFX1, RBMX, UBE2C, SAP30BP, SUN1, RABGAP1, THAP4, BCR
